Paper: PMC3847874
Source: Rummagene, which extracts columns of genes from supplementary tables. Genes are given as human symbols even where the study used another organism, and not in the table's order.

Column: 1752-0509-7-86.nxml--TF_symbol; 1752-0509-7-86-S1.xlsx-S4_Top_10_TF-Target_list-TF_symbol
Caption: genes regulated by corresponding TF. In MRA and MRA + SLR method, the first **1**  Overall statistics of 13 TFs, union of TFMRA and TFMRA+SLRPLAGL2PRRX1SPDEFSATB2ASCL2AEBP1TCF7TCEAL1HIF1AGTF2IRD1BCL6TFCP2L1FOSL2
Genes (13): PRRX1, SATB2, FOSL2, SPDEF, GTF2IRD1, TCEAL1, PLAGL2, BCL6, TFCP2L1, HIF1A, TCF7, AEBP1, ASCL2

Column: 1752-0509-7-86-S1.xlsx-S1_85_Signature_genes-TF_symbol
Caption: First, we took the **1**  Additional file 1This file includes the list of the prognostic signature genes of colorectal cancer, the list of all TFs selected by MRA, detailed summary of prognostic effect of those TFs and the edge list of the transcriptional network of the top 10 TFs by MRA and MRA + SLR method  Click here for file
Genes (84): TACSTD2, RGS2, AHNAK2, QPRT, VNN1, CD55, GPR15LG, FAP, ALOX5, COL11A1, MUC12, RUBCNL, GPNMB, A1CF, RAB27B, KLK10, SLC26A3, SPP1, SERPINB5, ABAT, NOX1, APCDD1, LY6G6D, BCAT1, EREG, LYZ, SFRP2, DACH1, AMACR, ACE2, COL10A1, OLR1, ANXA1, AXIN2, KRT23, CD109, VGLL3, TMEM45A, RARRES1, CEL, CXCL8, LOX, MEP1A, ZIC2, IGF2BP3, DPEP1, FABP1, SPON1, CFTR, SDR16C5, TNFAIP6, BAG2, CTSE, CTTNBP2, SLC3A1, VAV3, ENPP3, ASCL2, ACSL6, PLK2, ADAM12, DUSP4, CCL18, PTPRO, POSTN, GCNT3, CHN2, ANO1, UGT2A3, REG4, CYP1B1, DEFA6, AGR3, LRRC19, PLA2G4A, CRIP1, TCN1, GAS1, CXCL5, MEIS2, CALB1, PLCB4, CXCR4, PTGS2

Column: 1752-0509-7-86-S1.xlsx-S2_Master_Regulator_Candidates-TF_symbol; 1752-0509-7-86-S1.xlsx-S3_Prognostic_Effect_Summary-TF
Genes (67): SPDEF, PLAGL1, AHR, SCML2, HIVEP3, HOXC6, FOSL2, MEIS2, CBFA2T2, ZNF185, SCML1, CDX2, ISL1, TCF7L2, SLC26A3, EGR2, TFDP2, ETV5, TFCP2L1, ZNF273, ASCL2, FOXD1, HOXD11, ZNF281, HOXB9, STAT2, ESRRG, ETV1, ELK3, MEOX2, TFAP2A, SOX11, NR4A2, LMO4, ZNF43, JUN, GTF2IRD1, NFE2L3, ZBTB38, PLAGL2, PRRX1, RUNX2, ETS2, ZSCAN9, BMAL2, TCF7, BCL6, HHEX, SATB2, SALL1, CREM, MAFB, ZNF91, PPARD, TCEAL1, ELF1, PHTF2, INSM1, ZNF532, NFIB, HIF1A, ZNF267, SNAI2, NR1I2, ZKSCAN1, AEBP1, CREB3L1
